Source: Rummagene, which extracts columns of genes from supplementary tables. Genes are given as human symbols even where the study used another organism, and not in the table's order.

Genes (15): KLF3, KLF12, KLF6, KLF9, KLF4, KLF10, KLF1, KLF16, KLF7, KLF5, KLF14, KLF2, KLF11, KLF15, KLF13
Column: Table6.XLSX-Enrichment_bkd_LFC0_5_MostSigDeficit-Transcription_Factor_Name
Caption: Click here for additional data file

Paper: PMC9428588
